Paper: PMC10700514
Source: Rummagene, which extracts columns of genes from supplementary tables. Genes are given as human symbols even where the study used another organism, and not in the table's order.

Column: 41598_2023_Article_48982.nxml--Gene_name
Caption: the DMD gene were subjected to WES analysis. The results indicate that out of **1**  Point mutations identified by whole exome sequencing in 14 analyzed participantsDMDExon 8SGCDWDR72Exon 1DYSFExon 55MAGEL2Exon 10MYH7Exon 16COL6A3DOK7
Genes (8): COL6A3 DMD DOK7 DYSF MAGEL2 MYH7 SGCD WDR72
